Paper: PMC6671556
Gene lists read by software from the paper's tables and supplementary files (Rummagene). Names were converted to human gene symbols, whatever the organism studied; row order is not kept.

Column: medscimonit-25-5501.nxml--Unnamed_0
Caption: IL11, F3, PMCH, and BDKRB1 (Figure 3). Details for hub genes are displayed in **Table 4**  The 10 hub DEGs were obtained by cytoHubbaCCL2FOSIGF1PTGS2CCL5EDN1IL11F3PMCHBDKRB1
Genes (7): TNFRSF11B IL1R2 CCL7 IL24 P2RY14 ALKAL2 ZBTB16

Column: medscimonit-25-5501.nxml--Gene_symbol
Caption: IL11, F3, PMCH, and BDKRB1 (Figure 3). Details for hub genes are displayed in **Table 4**  The 10 hub DEGs were obtained by cytoHubbaCCL2FOSIGF1PTGS2CCL5EDN1IL11F3PMCHBDKRB1
Genes (10): EDN1 CCL5 F3 FOS PMCH IL11 CCL2 PTGS2 BDKRB1 IGF1
